Source: Rummagene, which extracts columns of genes from supplementary tables. Genes are given as human symbols even where the study used another organism, and not in the table's order.

Genes (60): TAOK1, NCOR1, CASP8, FGFR2, LAP3, CCND1, PALB2, RARA, MAP2K4, FGFR1, KRAS, RAD51C, CHEK2, NOTCH1, NOTCH4, GATA3, TBX3, FOXM1, TOP2A, ZNF217, FGFR3, MKS1, ADAMTS16, EMSY, APOBEC3B, TP53, VEGFA, PTEN, KMT2C, MDM2, CDH1, ARID1A, E2F3, MET, NEUROD2, MRM1, PSMD3, ARID1B, INPP4A, ESR1, ERBB2, RB1, CDKN2A, EGFR, THRA, BRCA1, IGFBP4, ZNF703, TERT, PIK3R1, NF1, SF3B1, SSTR2, TSN, PIK3CA, MYC, AKT1, BRCA2, STARD3, MAP3K1
Column: pone.0128818.s001.xls-Table_A__B_Panel-Gene_Symbol
Caption: **S1 File**  Panels.Each panel is presented in detail in a separate xls sheet (Tables A and C); for each panel, all amplicon read ratios are shown in separate sheets (Tables B and D).(XLS)  Click here for additional data file

Genes (58): IGFBP4, MRM1, CDKN2A, ERBB2, GATA3, MET, PALB2, ARID1B, RB1, ESR1, E2F3, NCOR1, TERT, TAOK1, CDH1, PIK3CA, PTEN, VEGFA, PIK3R1, TOP2A, TP53, BRCA1, MYC, ZNF703, EMSY, FGFR1, RAD51C, THRA, APOBEC3B, STARD3, INPP4A, FOXM1, ADAMTS16, NOTCH4, MKS1, AKT1, NF1, FGFR2, TBX3, NEUROD2, BRCA2, SF3B1, EGFR, RARA, LAP3, CASP8, CHEK2, ARID1A, CCND1, MAP2K4, PSMD3, SSTR2, ZNF217, NOTCH1, MDM2, FGFR3, TSN, MAP3K1
Column: pone.0128818.s001.xls-Table_B_Bpanel_genes-Unnamed_0; pone.0128818.s001.xls-Table_B_Bpanel_genes-Unnamed_10

Genes (41): CHEK2, MAP2K4, NF1, PIK3CA, E2F3, ZNF217, MDM2, NOTCH1, FGFR1, MET, ARID1B, TOP2A, NOTCH4, INPP4A, PTEN, PALB2, CCND1, FGFR2, MYC, CDKN2A, PIK3R1, ESR1, ZNF703, EGFR, RB1, MAP3K1, VEGFA, BRCA1, APOBEC3B, TBX3, GATA3, BRCA2, FOXM1, CDH1, NCOR1, RAD51C, EMSY, TP53, AKT1, FGFR3, ERBB2
Column: pone.0128818.s001.xls-Table_C_T_Panel-Gene_Symbol

Genes (43): ZNF703, CHEK2, PIK3CA, MAP2K4, CDKN2A, ERBB2, RB1, NOTCH1, EGFR, MYC, BRCA1, TP53, APOBEC3B, EMSY, AKT1, MET, CDH1, NF1, PTEN, VEGFA, TOP2A, NCOR1, TERT, MDM2, ARID1B, RAD51C, BRCA2, NOTCH4, FGFR3, GATA3, TBX3, ESR1, CCND1, FGFR2, PIK3R1, E2F3, FOXM1, MAP3K1, ZNF217, INPP4A, PALB2, RARA, FGFR1
Column: pone.0128818.s001.xls-Table_D_Tpanel_genes-Unnamed_0; pone.0128818.s001.xls-Table_D_Tpanel_genes-Unnamed_10

Paper: PMC4454570
